Paper: PMC6308242
Source: Rummagene, which extracts columns of genes from supplementary tables. Genes are given as human symbols even where the study used another organism, and not in the table's order.

Column: JKCVHL-5-113.nxml--Mutation_gene
Caption: to raise awareness of PCC and PGL systematically. The PCC/PGL-related syndromes are summarized in **Table 1**  PCC/PGL-related syndromesMEN 1RETVHLNF-1SDHDSDHAF2SDHCSDHBSDHATMEM127MAXFH
Genes (10): FH, MAX, RET, SDHA, SDHAF2, SDHB, SDHC, SDHD, TMEM127, VHL
